Paper: PMC7640402
Source: Rummagene, which extracts columns of genes from supplementary tables. Genes are given as human symbols even where the study used another organism, and not in the table's order.

Column: 12860_2020_324_MOESM3_ESM.xlsx-H38dpc_vs_H58dpc_DE-gene_name
Caption: pigs, respectively. In HN pigs, 579 and 809 DELs were identified at 58 vs **3**  Additional file 3 : Table S3. Information of the differently expressed lncRNAs
Genes (8): IFIH1 ITGA10 NRK PDGFRA RNASEL SIGLEC1 SSH2 TNFRSF21

Column: 12860_2020_324_MOESM3_ESM.xlsx-LW38dpc_vs_LW58dpc_DE-gene_name
Caption: pigs, respectively. In HN pigs, 579 and 809 DELs were identified at 58 vs **3**  Additional file 3 : Table S3. Information of the differently expressed lncRNAs
Genes (6): IFIH1 ITGA10 MAP2K1 RNASEL SIGLEC1 SSH2

Column: 12860_2020_324_MOESM3_ESM.xlsx-H38dpc_vs_LW38dpc_DE-gene_name
Caption: pigs, respectively. In HN pigs, 579 and 809 DELs were identified at 58 vs **3**  Additional file 3 : Table S3. Information of the differently expressed lncRNAs
Genes (6): IFT54 ITGB8 MAP3K7 SIGLEC1 SSH2 TNFRSF21

Column: 12860_2020_324_MOESM3_ESM.xlsx-H78dpc_vs_LW78dpc_DE-gene_name
Caption: pigs, respectively. In HN pigs, 579 and 809 DELs were identified at 58 vs **3**  Additional file 3 : Table S3. Information of the differently expressed lncRNAs
Genes (5): IFT54 NRK PDGFRA SIGLEC1 TNFRSF21
